Paper: PMC6037900
Source: Rummagene, which extracts columns of genes from supplementary tables. Genes are given as human symbols even where the study used another organism, and not in the table's order.

Column: main.nxml--Short_name
Caption: stage II or III, revealed a trend in the association with time to recurrence (**Table 3**)  Association of protein levels with time to recurrence in patients with colorectal cancerDisease stage II and IIIEGFRGDF-15MIC-ACXCL10IL-6SCFFABP4HGF receptorDisease stage IIDisease stage III
Genes (56): EGFR, CSF1, TNFRSF4, IL6R, FABP4, CCL19, KLK6, VEGFD, MICA, TGFA, IL1RN, PECAM1, KLK11, HGF, TNFSF8, CXCL13, CTSD, FAS, GDF15, WFDC2, TF, CD69, REG4, IL7, IL6, CASP3, PRL, CXCL10, EGF, TNFSF13B, CD40LG, CCL24, AR, TNFRSF1B, TNFRSF1A, IL17RB, CCL2, THPO, FOLR1, TNFSF14, PLAUR, TEK, TRRAP, KITLG, CXCL9, BSG, CXCL5, MPO, PRSS8, CA9, CXCL11, SELE, CCL21, MIA, CSTB, TNFRSF11B

Column: main.nxml--Unnamed_0
Genes (7): CXCL10, KITLG, IL6, GDF15, FABP4, EGFR, MICA
